Paper: PMC8161149
Source: Rummagene, which extracts columns of genes from supplementary tables. Genes are given as human symbols even where the study used another organism, and not in the table's order.

Column: life-11-00455.nxml--Unnamed_0
Caption: use the nomenclature for human complex I also for orthologous proteins from other organisms (**Table 1**)  Subunits of the peripheral arm of respiratory complex Icentral subunits peripheral armNDUFS1NDUFV1NDUFS2NDUFS3NDUFV2NDUFS8NDUFS7accessory subunits peripheral armNDUFA2NDUFS4NDUFS6NDUFA12NDUFA7NDUFA5NDUFA9NDUFA6NDUFAB1NDUFV3
Genes (17): NDUFS7, NDUFS2, NDUFS4, NDUFS3, NDUFV3, NDUFAB1, NDUFS8, NDUFA5, NDUFV2, NDUFA2, NDUFA9, NDUFS1, NDUFA7, NDUFA6, NDUFV1, NDUFA12, NDUFS6
